Source: Rummagene, which extracts columns of genes from supplementary tables. Genes are given as human symbols even where the study used another organism, and not in the table's order.

Genes (7): BRCA1 FANCL BRCA2 BARD1 BRIP1 FANCA ATM
Column: 41698_2024_777_MOESM1_ESM.docx-0-HRR

Genes (6): RPS20 RPS18 FAU RPS24 RPS16 RPS15
Column: 41698_2024_777_MOESM1_ESM.docx-2-Unnamed_0

Genes (12): BRIP1 RAD51C AR BRCA1 BRCA2 CHEK2 MRE11 PTEN STK11 BARD1 ATM FANCL
Column: 41698_2024_777_MOESM1_ESM.docx-5-P_LP_HRR_Variants_1

Genes (18): CDK12 CDH1 RAD54L RAD51C CHEK2 MRE11 ATR BARD1 HOXB13 PALB2 ATM FANCA BRIP1 STK11 ESR1 BRCA2 AR BRCA1
Column: 41698_2024_777_MOESM1_ESM.docx-5-VUS_HRR_Variants_1

Genes (8): CDH1 STK11 KRAS TP53 PIK3CA CDK12 PTEN BRAF
Column: 41698_2024_777_MOESM1_ESM.docx-5-P_LP_NON-HRR_Variants_1

Genes (9): STK11 PTEN KRAS ERBB2 CDK12 TP53 CDH1 PIK3CA BRAF
Column: 41698_2024_777_MOESM1_ESM.docx-5-P_LP_NON-HRR_Variants_2

Genes (5): BRAF CDK12 PTEN TP53 ERBB2
Column: 41698_2024_777_MOESM1_ESM.docx-5-VUS_NON-HRR_Variants_2; 41698_2024_777_MOESM1_ESM.docx-5-VUS_NON-HRR_Variants_3

Paper: PMC11671589
